Paper: PMC11050487
Source: Rummagene, which extracts columns of genes from supplementary tables. Genes are given as human symbols even where the study used another organism, and not in the table's order.

Column: ijms-25-04158.nxml-Table_3-Gene
Genes (11): ARMS2 C2 CETP CFB CFH GSTM1 GSTP1 GSTT1 HTRA1 LIPC TNFRSF10A
